Gene lists read by software from the paper's tables and supplementary files (Rummagene). Names were converted to human gene symbols, whatever the organism studied; row order is not kept.

Genes (10): BDNF, COMT, HTR1A, HTR1D, HTR2A, PLXNA2, RGS16, RGS2, RGS4, TPH2
Column: gbb0009-0808.nxml--Genes
Caption: **Table 1**  The genotyped SNPs per gene, MAF, the results of the HWE test in the total sample and the effect of the SNPs (β) in the male (m) and female (f) adult and children's sample. Printed in bold are the βs with a P-value <0.05HTR1AHTR1DHTR2ACOMTTPH2BDNFPLXNA2RGS2RGS4RGS16

Paper: PMC3151552
